Paper: PMC11416222
Source: Rummagene, which extracts columns of genes from supplementary tables. Genes are given as human symbols even where the study used another organism, and not in the table's order.

Column: main.nxml-Table_2-Feature_Nameb
Genes (18): SAA1, PNPLA2, CD59, RPL23, IGFBP4, AZGP1, MGP, VIM, SERPING1, FABP4, XBP1, TIMP3, APOD, GSN, RPLP2, DEPP1, TXNIP, C7
